Paper: PMC13602225 (part 12 of 14)
Source: Rummagene, which extracts columns of genes from supplementary tables. Genes are given as human symbols even where the study used another organism, and not in the table's order.

Column: mmc7.xlsx-Sheet1-Table_43_Endocrine_progenitors_MDA5627_-_24_h_control_vs_poly_I_C
Genes (778): AASDHPPT ABCA5 ABCC8 ABCD3 ABCF1 ABHD16A ABR ACAT1 ACBD5 ACBD6 ACTG1 ACTR10 ADIPOR1 AGO2 AGRN AHCYL1 AHSA1 AKAP11 AKIRIN2 ALG2 ALKBH5 AMER3 AMPD2 ANAPC13 ANKHD1 AP1G2 AP2A1 AP2A2 APOC3 APOE APPL2 ARAF ARF4 ARHGDIA ARHGEF2 ARID4B ARL15 ARL5B ARL8A ARMC8 ARNT2 ARPC5L ARPP19 ARRDC1 ARRDC3 ARVCF ASAH1 ASCL1 ATAD1 ATF6B ATP13A3 ATP2B1 ATP5F1D ATP5IF1 ATP5MC3 ATP5MK ATP5PB ATP5PD ATP6V1A ATP6V1D ATP6V1G1 ATP8B2 ATRX ATXN10 ATXN2 B4GALT5 B4GAT1 BAG1 BASP1 BAZ2A BCL7B BCOR BET1L BIN1 BLTP2 BMI1 BMPR1A BRD3 BRD4 BRINP3 BSCL2 BSG BTBD7 C19orf53 C1orf122 C6orf120 CACNA1D CALB2 CALD1 CALM1 CALY CAMK1D CAMK2N1 CAMTA1 CAND1 CANX CAPZA2 CASD1 CBFB CBX4 CBX5 CBX6 CCDC124 CCDC28B CCDC50 CCDC8 CCNC CCNG1 CCSER2 CD151 CD68 CD74 CD81 CD99 CDC16 CDC42SE2 CDC5L CDCP1 CENPB CERT1 CFAP36 CFL1 CGGBP1 CGN CHD4 CHD9 CHM CHMP1A CHMP1B CHMP2A CHST9 CISD1 CKB CLCN3 CLCN7 CLDND1 CLK1 CLPP CLTB CMAS CMTM6 CNGA3 CNNM3 CNPY3 COA4 COL5A2 COMMD6 COMMD7 COPB1 COPE COPS2 COPS5 CORO1B COX6C CPD CPEB4 CPNE1 CRIPT CSNK1D CSTPP1 CTTN CUL3 CXXC4 CYB5R1 CYB5R3 CYCS CYP51A1 CYSTM1 CYTH2 DCAF5 DCAF7 DCTD DCTN3 DCTN6 DCXR DDR1 DDRGK1 DEAF1 DENND4A DGUOK DHRS7 DHX15 DHX36 DHX9 DIPK1B DKK3 DMAP1 DMWD DNAJA1 DNAJC10 DNAJC3 DNAJC5 DNAJC7 DNASE2 DPH3 DPP10 DPP6 DYNC1H1 DYNLT1 ECHS1 EDEM3 EEF1B2 EGLN1 EGR1 EIF2S3 EIF3J EIF4A2 EIF4G1 EIF4G2 ELL2 ENO1 ENSA ERO1B ESYT1 ESYT2 ETFA ETFB ETFDH ETS2 EVA1B EXOC2 EZR FAM168A FAM174A FAM234A FAM3C FAR1 FARSA FASTK FBRS FBRSL1 FBXL16 FBXO2 FBXW2 FBXW5 FDFT1 FEV FIBP FLOT2 FNIP2 FNTA FOS FOXA2 FSTL5 FTH1 FUCA1 FXR2 FZR1 GAA GAD2 GADD45GIP1 GALNT1 GATAD2B GCHFR GDF15 GGNBP2 GINM1 GIPC1 GIT1 GLRX3 GLS GMFB GNA11 GNAI2 GNG2 GNL3 GOLM1 GOLM2 GPI GRAMD2B GRSF1 GSK3A GSTA4 GTF2A2 GTF2F1 GTPBP2 GTPBP6 GUSB H1-0 H1-10 H3-3A HADH HDAC1 HDAC2 HDAC5 HDGF HEXB HIRA HM13 HMGN1 HNF1A HNRNPAB HNRNPC HNRNPL HNRNPUL1 HNRNPUL2 HSD17B4 HSP90AB1 HSPA5 HSPE1 HUWE1 HYAL2 IAH1 IARS2 IDI1 IFT57 IGBP1 IGF2BP2 IGFBP5 INA INS IP6K2 IREB2 IRF2BP2 IRF2BPL ISCU ISYNA1 ITCH JAZF1 JPT2 JTB KANSL1 KCNJ6 KCNMA1 KCTD12 KDELR2 KDM1A KDM2A KDM6B KHNYN KHSRP KIDINS220 KIF12 KIF3A KIF5C KLC1 KLC2 KLHL15 KMT2D KMT2E KTN1 KXD1 LAMTOR3 LAPTM4A LARP4 LASP1 LATS1 LGALS3BP LGMN LIN7C LIPA LLGL2 LMBRD1 LMNA LMX1B LRCH2 LRIG1 LRP5 LRPPRC LRRC47 LSAMP LSM14B LSM4 LSS LTBP3 LUC7L MAGED2 MAN2A1 MAN2A2 MANBA MANF MAP1B MAP1LC3B MAP2 MAP2K2 MAP2K4 MAP3K4 MAPK10 MAPK14 MAPK3 MAPK6 MAPK8IP1 MAPKAPK2 MARCHF9 MARK2 MAVS MBOAT2 MBOAT7 MCF2L MCOLN3 MED14 MED8 MEIS1 MEST MFAP2 MFF MFSD6 MIB1 MICAL1 MIDN MIMS2 MKLN1 MLEC MLLT6 MLST8 MMGT1 MOB4 MOCS2 MOGS MPC2 MPRIP MROH1 MSI2 MSMO1 MT-CO2 MT-ND3 MTA1 MTCL3 MTDH MTERF4 MTFR1L MTMR1 MVK MXD4 MYDGF MYG1 MYO10 MYO18A MYO1D NACC1 NAT14 NAXE NBEA NDRG3 NDUFA11 NDUFB1 NDUFB10 NDUFB4 NDUFB7 NDUFC2 NDUFS1 NDUFS4 NDUFV2 NDUFV3 NECAB3 NECTIN1 NECTIN2 NF1 NKX2-2 NKX6-1 NMD3 NME3 NME4 NOL4 NOP53 NPEPPS NPTX2 NR2F6 NRAS NRDC NRXN1 NSA2 NT5DC2 NUFIP2 NUS1 NYNRIN OAZ1 ONECUT2 ORMDL1 OSBP2 OTUB1 OTUD5 P4HA2 PAFAH1B3 PANK3 PAPOLA PBX3 PCBP4 PCDH1 PCDHA4 PCM1 PCMTD1 PCSK1N PDE4D PDZRN3 PEBP1 PFDN5 PFKP PHF10 PHF12 PHF14 PHF3 PI4KB PIGT PIK3R2 PIN1 PJA2 PKDCC PKIB PKN1 PLCB4 PLEKHA1 PLEKHG3 PLEKHG6 PLPPR5 PLXNA2 PMVK PNPLA2 PODXL2 POLR1D POLR2B POLR2H POLR2L PPM1A PPM1B PPP1R7 PPP1R9B PPP2CA PPP4C PPP6C PPP6R3 PRAF2 PRDX3 PRKAA1 PRKACB PRMT2 PROC PRPF19 PRPF40A PRRC2A PSAP PSD3 PSMA7 PSMC2 PSMD13 PTEN PTMS PTP4A3 PTPRT PTS PUF60 PUM2 PXN PYGB PYGO2 QRICH1 R3HDM4 RAB11B RAB3GAP1 RAB3IP RAB4A RAB5A RAB7A RABGGTB RACK1 RAD21 RAD23A RAD23B RAP1A RBM25 RBM47 RBM6 RBMX REEP3 RETREG2 RFK RFX6 RGP1 RHOA RHOC RIMBP2 RNF114 RNF5 RNH1 RNPS1 ROCK1 RRAGD RTF1 RTKN RTN4RL2 RTRAF S100A13 SAFB2 SC5D SCAF1 SCAMP4 SCCPDH SCFD1 SCG2 SCN3B SDR39U1 SEC14L1 SEC24C SEL1L SERPINF2 SERPINI1 SESN2 SESN3 SEZ6 SF3A2 SF3B3 SGSM3 SH3GLB1 SH3PXD2A SHISA5 SHOC2 SLC16A12 SLC25A11 SLC25A3 SLC25A39 SLC25A46 SLC25A5 SLC29A4 SLC30A9 SLC35G2 SLC35H1 SLC36A4 SLC38A10 SMAD2 SMAD5 SMG5 SMIM10L1 SMIM15 SMIM30 SMOC1 SNRPB2 SNX13 SNX14 SNX17 SNX3 SNX4 SOAT1 SOX4 SOX5 SPATA20 SPCS1 SPG7 SPTBN1 SPTSSB SRP68 SRP72 SRP9 SRPRA SRRM1 SSR3 SSRP1 ST6GAL1 ST6GALNAC6 STK40 STT3A STX1A STXBP2 STXBP5 SUCO SUMO3 SUPT16H SVIP SYMPK SYT11 SYT4 TACC2 TAF10 TAF13 TAX1BP3 TBC1D16 TBL1X TCAF1 TCEAL3 TEAD1 TENT5C TESK1 TFE3 THAP11 TIA1 TIMM13 TIMM8B TLE5 TLK1 TMEM167A TMEM219 TMEM259 TMEM59L TMEM63C TMEM9B TMF1 TMSB4X TNPO2 TNRC6B TOMM5 TOMM7 TOMM70 TPD52L2 TPH1 TRIM24 TRIM8 TRIQK TRO TSC22D1 TSG101 TSPAN1 TSPAN33 TSPAN7 TSPYL4 TSR3 TSSC4 TTC3 TTC7B TTR TUT4 TXNDC11 TXNDC17 UAP1 UBA3 UBA52 UBA6 UBB UBE2A UBE2B UBE2Q1 UBE2Q2 UBE3A UBE3C UBXN1 UBXN6 UFM1 UGDH ULK1 UNC13A UQCC1 USP12 USP14 USP25 USP33 VAPB VARS1 VASP VAT1 VBP1 VGF VMA22 VPS25 VPS36 VPS39 VPS52 VPS54 WASHC4 WASL WDFY1 WIZ WNK1 WWOX XBP1 XRN1 YBX1 YIPF4 YTHDF2 YTHDF3 YWHAG ZBTB10 ZC3H15 ZC3H7B ZCCHC3 ZCRB1 ZDHHC20 ZFAND1 ZFP36L2 ZFR ZMYM3 ZNF146 ZNF24 ZNF264 ZNF467 ZNF580 ZNF638 ZNF655 ZNF706 ZNF768 ZNRF2

Column: mmc7.xlsx-Sheet1-Table_44_Endocrine_progenitors_MDA5627_-_48_h_control_vs_poly_I_C
Genes (510): ABCA5 ACBD5 ACVR1C ADGRG4 ADIPOR1 AGAP1 AGRN AIFM1 AKAP8L ANAPC13 ANAPC16 ANKHD1 AP1S1 AP2A2 AP2M1 ARHGDIA ARHGEF12 ARHGEF2 ARHGEF7 ARL15 ARL5B ARL8A ARNT2 ARPP19 ARRDC3 ARRDC4 ASCL1 ATF6B ATG4B ATOX1 ATP11B ATP13A3 ATP2A2 ATP5MC3 ATP6AP1 ATP6V0A1 ATP6V0C ATP6V1A ATP6V1F ATP8B2 ATRX ATXN10 B2M B4GAT1 BAZ1B BAZ2A BBLN BCL7B BCOR BIN1 BPTF BRD3 BSN BTG2 C1orf122 C2CD5 C6orf120 CACNA1D CACNA1H CADM1 CALY CAMK1D CAMTA1 CANX CARHSP1 CASD1 CBFB CBX4 CBX5 CCDC124 CCDC28B CCNG1 CCNL1 CCNL2 CCSER2 CD151 CD59 CD63 CD68 CD74 CDC42BPG CDC73 CDK16 CDK5RAP3 CELF2 CERS4 CERT1 CHD9 CHMP2A CHMP5 CHTOP CIRBP CLCN4 CLDND1 CLIP4 CLTB CMTM6 CNBP CNPY3 COA4 COL4A5 COL5A2 COMMD7 COPB1 COPE CORO7 COX6C CPD CPNE1 CPSF7 CUL3 CYB5A CYP51A1 CYTH2 DAAM1 DACH1 DCTN3 DCXR DDIT3 DDT DDX17 DENND4A DGUOK DHRS7 DHX36 DIPK1B DMTF1 DMWD DNAJA1 DNAJC10 DNAJC5 DNASE2 DOK4 DPP10 DPP6 DPYSL2 DSG2 DST DYNC1H1 EDEM3 EEF1B2 EEF1G EEF2 EIF2S3 ELAPOR2 ELFN2 ELOVL5 ENO1 ERO1B ETFB EVA1B FAR1 FARSA FBXL16 FBXW5 FGD4 FH FLCN FLVCR1 FNIP2 FOCAD FOXK2 FSTL5 FTL FXR2 GAA GCG GCHFR GCNT1 GID8 GIT1 GLS GNA11 GNAI2 GNAI3 GOLM1 GOLM2 GOSR2 GPAT4 GPC1 GPC3 GPHN GPI GPX4 GRIPAP1 GSK3A GSR GSTM3 GUSB H1-2 H3-3A HBS1L HDAC6 HDGF HERPUD1 HM13 HNRNPAB HNRNPC HNRNPL HNRNPUL2 HOOK1 HS2ST1 HSP90AB1 HYAL2 ID1 IFI27L2 IGF2BP2 INA INS IRF2BP2 ISCU ISL1 ISYNA1 ITCH IWS1 JMJD1C JTB JUN KCNMA1 KDM2A KDM6A KDM6B KHNYN KHSRP KIDINS220 KIF1B KLC2 KLF6 KMT2D KMT2E KXD1 LAPTM4A LARP4 LATS1 LENG8 LGMN LIPA LLGL2 LMBRD1 LMNA LMX1B LRCH2 LRIG1 LSAMP LSM14B LSM4 LTBP3 LUC7L3 LY6H MACROH2A1 MAF1 MANF MAP1LC3A MAP2 MAP3K4 MAPK10 MAPK14 MAPK3 MAPK6 MAPRE1 MARCHF8 MAVS MAX MED25 MED8 MEIS1 MEST METRN MFAP4 MGST3 MICAL1 MKLN1 MLLT6 MLST8 MOGS MPC2 MT-ND3 MT-ND4 MTCH1 MTERF4 MXD4 MYG1 MYH14 NAXE NBEA NDUFA11 NDUFA3 NDUFAB1 NDUFAF3 NDUFB10 NDUFB9 NDUFV2 NDUFV3 NECTIN3 NF1 NKTR NKX2-2 NME2 NME3 NME4 NOP53 NPEPPS NPHS1 NR2F6 NRXN1 NSF NSMCE3 NUS1 ONECUT2 PAFAH1B3 PANK3 PAPOLA PBX3 PCBD1 PCBP4 PCDHA4 PCM1 PDE3B PFKP PFN1 PHF12 PHF2 PHF3 PIGT PILRB PINK1 PKDCC PKM PKN1 PLA2G12A PLCB4 PLEKHG6 PLIN3 PLPPR5 PLXNA2 POFUT1 POR PPM1A PPP1R1A PPP1R7 PPP1R9B PPP4C PRKAR1A PRRC2C PSAP PSD3 PSMD13 PTP4A3 PTPRK PTPRN PUF60 PXN PYGO2 QDPR QRICH1 RAB11B RAB11FIP1 RAB15 RAB25 RAB3GAP1 RAB3IP RAB5A RAB5B RACK1 RAD21 RAD23A RAD23B RAP1A RAP1GAP RBBP7 RBFOX2 RBM25 REEP5 RFX6 RGL2 RHOA RHOB RHOC RIC3 RNF10 RNH1 RRAGD RTN4RL2 S100A13 SC5D SCD SCYL1 SDR39U1 SESN2 SESN3 SF3B5 SGCB SH3GLB1 SH3PXD2A SHISA5 SHOC2 SLC16A12 SLC25A11 SLC25A39 SLC26A11 SLC29A4 SLC35H1 SLC38A10 SMARCA1 SMARCA5 SMIM10L1 SMIM15 SMIM30 SMOC1 SNX17 SOX4 SOX5 SPATS2L SPCS1 SPECC1L SPTSSB SRP54 SRSF3 SSRP1 SST ST6GAL1 ST6GALNAC6 STARD10 STK40 STRAP STRN4 STT3A STUB1 STXBP5 SUMO3 SYT11 TAX1BP3 TBC1D16 TBL1XR1 TCEAL9 TIAL1 TIMM13 TLE5 TLK1 TMED7 TMEM132A TMEM167A TMEM205 TMEM219 TMEM259 TMEM63C TMF1 TNKS TNPO2 TNRC6B TOLLIP TOMM7 TPGS1 TPH1 TRA2A TRIM24 TRIM8 TRIO TRO TRRAP TSPAN1 TSPYL4 TSR3 TTC14 TTC17 TTC3 TTR TUBGCP6 TUT4 TXNDC11 UAP1 UBA52 UBE2Q1 UBE3A UBXN6 UNC80 UQCRB USP14 VASP VAT1 VEGFB VMA22 VPS13B VPS25 VPS36 WDFY1 WDR83OS WIZ WNT4 WSB1 WWOX XBP1 XRN1 YIF1A YPEL2 YTHDC1 YTHDF2 ZC3H15 ZCCHC3 ZDHHC14 ZFP36L2 ZMYM3 ZNF146 ZNF410 ZNF608 ZNF618 ZNF638 ZNF655 ZNF706 ZSWIM8

Column: mmc7.xlsx-Sheet1-Table_45_Endocrine_progenitors_MDA5627_-_24_h_control_vs_CVB3
Genes (333): ABCA3 ABHD16A ABI2 ACAT1 ACBD6 ACP2 ACTG1 ADAM9 ADSL AFF1 AGO2 AKAP11 AKIRIN2 ALDH9A1 ALG2 ALPK3 AMPD2 ARF4 ARID4B ARPC5L ARRDC3 ATF6B ATP1A1 ATP5F1A ATP5IF1 ATP6V0A1 ATXN2L B4GALT5 B9D1 BAG1 BCAR1 BCCIP BIRC6 BPTF BTBD2 BTG2 C19orf53 C1QL1 CACNA1D CADM1 CALB2 CAPZA2 CASD1 CBFB CBX4 CCDC6 CCDC8 CCNC CCNL1 CCSER2 CD63 CDC16 CDC42BPA CDC5L CDC73 CDCP1 CERS6 CGGBP1 CHD4 CHD9 CHMP1B CHURC1 CIRBP CKAP4 CNDP2 COA3 COPS5 COX17 CPEB4 CRIPT CSDE1 CSNK1D CYRIB DCXR DDOST DDX17 DENND4A DHX15 DHX9 DMAP1 DNAJB9 DNAJC3 DNAJC5 DNM1L DOCK6 DUSP16 EFCAB14 EFR3A EGR1 EIF3H EIF4B EIF4G1 EIF5B ELAPOR2 ELMO2 ESYT1 ETFB FAM199X FAM234A FBRS FBXW5 FBXW7 FDFT1 FH FLII FOCAD FOS FXR2 GAD2 GALNT1 GCG GLYCTK GNAQ GNG2 GNL3 GOLGA3 GPC3 GPR107 GPRC5C GRAMD2B H2BC21 HADHB HBS1L HDAC6 HMGN1 HNRNPA2B1 HNRNPH2 HNRNPL HSD17B4 HSPA5 HSPE1 HTATSF1 IAPP ID2 IDI1 IFNAR1 ILF2 INPP5F IRF2BPL ITGAV ITPR1 JAZF1 JTB JUNB KCNJ6 KDELR2 KDM1A KHDRBS1 KIDINS220 KIF12 KIF21A KLHL15 KTN1 LAPTM4A LATS1 LEPROTL1 LGMN LINGO1 LMBRD1 LRCH2 LYSMD2 MAB21L4 MAGED2 MAP1LC3A MAP1LC3B MAPK10 MAPKAPK2 MAPRE1 MBOAT2 METTL9 MGST2 MIA3 MIF MKLN1 MLEC MLLT3 MOCS2 MSANTD4 MSI2 MT-CO1 MT-CYB MT-ND3 MT-ND4 MTCH1 MTCL3 MTMR1 MTSS2 MYG1 MYO18A NBEA NDUFA3 NDUFB10 NDUFB8 NDUFV2 NDUFV3 NECAB3 NEFM NF1 NFE2L2 NHP2 NMD3 NONO NUS1 NYNRIN ORMDL2 P4HA2 PAFAH1B3 PAPSS1 PDXK PFDN5 PFKP PHF10 PHF3 PIGT PKIB PLEKHA1 PLIN3 PNMA2 PPP1R12A PPP3CA PPP3R1 PPP6R3 PRKAA1 PRKACB PROC PRRC2C PSD3 PSMA7 PSMD1 PSMD13 PSPC1 PTPRT QARS1 RAB11FIP1 RAB12 RABEP1 RABGAP1 RACK1 RAD21 RBBP7 RBM47 RBMX RGL2 RHEB RLIM RNF103 RNF8 RNH1 RPRD1A RTRAF SAR1B SCN3B SCYL1 SDHB SEL1L SEMA3A SENP2 SERPINF2 SEZ6L SGCB SH3KBP1 SHISA5 SIPA1L3 SLC25A1 SLC25A5 SLC26A11 SLC4A8 SMAD2 SMARCE1 SMIM32 SNRNP200 SNRNP40 SNX9 SRP68 SRPRA SRPRB SST STARD10 STT3A STX16 STXBP5 SUB1 SUMO3 SVIP SYMPK TAF10 TAF13 TAX1BP3 TCAF1 TIMM8B TMEM183A TMEM259 TMEM50A TMOD1 TMSB4X TNRC6B TPGS1 TRIM2 TRIM24 TRIQK TRIR TSR3 TTC17 TUT4 UBA52 UBE2A UBE3C UBE4A UBTD2 UGDH UNC119B UNC50 UNC80 UQCC1 USP3 VAV2 VBP1 VMP1 VPS25 VPS41 VPS54 VWA5A WDR83OS WNT4 XRN1 YTHDC1 ZC3H15 ZER1 ZFR ZMYND11 ZNF121 ZNF146 ZNF664

Column: mmc7.xlsx-Sheet1-Table_46_Endocrine_progenitors_MDA5627_-_48_h_control_vs_CVB3
Genes (275): ABI2 ACTB ACVR1C ADAM10 ADAMTS2 ADGRG4 AEBP2 AHDC1 AKIRIN1 AKT3 ALG2 AMER3 AMIGO2 AMPD2 ANAPC16 ANKHD1 ANKRD17 ANXA5 ARAF ARHGEF10L ARL6IP5 ARLN ARMCX1 ARMCX3 ARPC2 ASAH1 ATOSA ATP2A2 ATP5F1D ATRNL1 ATXN10 ATXN2 BAG1 BAHD1 BET1L BIN1 BPTF BRD3 BTBD1 BTBD7 C19orf53 C2CD5 C2orf68 CACNA2D1 CAMTA1 CAST CCS CCT6A CD2AP CDH2 CGN CHM CHPF2 CIC CLTB CNOT11 CNPY2 COMMD7 CPNE3 DDX1 DICER1 DST DSTN DUS1L DYNC1H1 EGR1 EI24 EIF1 EIF3L EIF4A2 ELL2 ELMO2 ELOVL5 ENO1 ERLEC1 ESD ETNK1 EVA1B FAM3C FBRSL1 FGD4 FLCN FNDC3A FOS FOXA2 FOXP4 GATAD2B GFPT1 GIPC1 GIPR GLG1 GNAI1 GOLGA7 GOLM2 GPAT4 GPBP1 GPC1 GRIPAP1 GSK3B GTF2I GTF3C6 HAPSTR1 HDAC1 HDAC5 HNF1A HNRNPU HOOK1 HS2ST1 HSBP1 HSP90B1 HSPA1B HSPA5 HSPH1 IER2 IP6K2 IRAK1 IRF2BPL IRGQ JAZF1 JMJD1C KCNH6 KIF1B KIF3C KLHDC2 KPNA4 KPNA6 LENG8 LRBA LRP5 LRRC42 LTAP1 LY6H MAL2 MAN2A1 MANF MAP3K12 MAP4K4 MAPK10 MAPK8IP1 MBTPS1 MCFD2 MFSD6 MGAT4A MLLT6 MT-ND2 MT-ND4 MT-ND4L MTA1 MTCL2 MVK NACC1 NCKAP1 NDUFA5 NDUFB5 NDUFB7 NDUFC2 NECTIN3 NEFM NFE2L2 NPDC1 NR3C1 NRXN1 NSF NUFIP2 OCIAD1 PAM PCBP4 PCDHA4 PCM1 PCMT1 PDCD6 PDE4D PDHB PDIA3 PKN1 PLA2G12A PLEKHB2 PLEKHG6 PNMA2 PNPLA2 PPP3CB PPP3R1 PPT1 PRAF2 PREPL PRR12 PSMB5 PSMD10 PSME4 PTPA R3HDM4 RAB10 RAB11A RAB3IP RABGGTB RANBP3 RAP1GAP RCAN2 RCN1 REEP3 REEP5 RFX3 RGL2 RHOB RHOC RMND5A RNF40 RTL5 RUFY3 SARAF SCAMP4 SCFD1 SEC24D SENP2 SENP6 SERPINI1 SESTD1 SF3A2 SH3YL1 SLC29A4 SLC38A10 SLC39A6 SLC39A9 SMAD5 SMARCA1 SMARCA5 SPECC1L SRCAP SREBF1 SRP54 SRSF3 ST6GAL1 STAG2 STMP1 STT3B SYNGAP1 SYNRG TAF10 TAF7 TCEAL1 TCEAL9 TIAL1 TIMCC TMED7 TMEM132A TMEM59 TOB1 TPD52L2 TRAM1 TRIM8 TRRAP TUBGCP6 TUSC3 UBE2D3 UBE3C UBTD2 UFM1 VAPA VPS25 VPS28 VPS41 WASL WDR26 WRNIP1 XBP1 XIAP YBX1 ZC3H15 ZCCHC3 ZFAND2B ZMYM2 ZMYND11 ZNF638 ZNF644 ZNRF2

Column: mmc7.xlsx-Sheet1-Table_47_Proliferating_cells_MDA5627_-_24_h_control_vs_IFNα
Genes (158): ACTG1 ADAR ADCY2 AGRN AGTRAP ANXA6 APOL1 APOL2 APOL6 ARL6IP4 ATP5IF1 B2M BLTP2 BRD4 BST2 BTN3A2 CBX6 CD68 CDK16 CERK CHMP5 CIRBP CMPK2 CMTR1 DDX60 DDX60L DPYSL2 DTX3L ECE1 EEF1G EEF2 EHD4 EIF2AK2 EIF3A EIF3L EPSTI1 FLYWCH2 GDI2 GOT2 GTPBP1 H1-3 HELZ2 HERC5 HERC6 HES1 HNRNPUL1 IFI16 IFI27 IFI30 IFI35 IFI44 IFI44L IFI6 IFIH1 IFIT1 IFIT2 IFIT3 IFIT5 IFITM2 IFITM3 IMMP1L IMMT IRAK1 IRF7 IRF9 ISG15 ISG20 KIF12 LAMP3 LAP3 LGALS3BP LGMN LRP11 LY6E MAP1B MAP2 MAP2K2 MAPK3 MARCKSL1 MAX MDK MOV10 MTURN MX1 MX2 MYD88 NAPA NDUFAF8 NLRC5 NMI NOP53 NT5DC2 OAS1 OAS2 OAS3 OGFR PARP10 PARP12 PARP14 PARP9 PIK3AP1 PLSCR1 PML PNPT1 PPM1K PRADC1 PRKD2 PSMB10 PSMB8 PSMB9 PSME1 PTPRN2 RAB13 RANGRF RIGI RNF11 RNF213 RSAD2 S100A6 SAMD9 SAMD9L SAMHD1 SCARB2 SHFL SHISA5 SLC25A1 SLFN5 SMIM32 SP100 SP110 SP140L SPATS2L STAT1 STAT2 TAP1 TAP2 TAPBP TDRD7 TMEM140 TNFSF10 TRIM14 TRIM21 TRIM22 TRIM25 TRIM5 TRIM56 UBA7 UBE2L6 UFC1 UNC93B1 USP18 VEGFB VWA5B2 XAF1 YWHAE ZC3HAV1 ZCCHC2 ZNFX1

Column: mmc7.xlsx-Sheet1-Table_48_Proliferating_cells_MDA5627_-_48_h_control_vs_IFNα
Genes (140): ACTG1 ADAR AGRN AGT AGTRAP AHCY ANAPC11 ANKFY1 APOL1 APOL2 APOL6 ASS1 ATP5MC2 ATP5MG B2M BBLN BST2 BTN3A2 CAMK2N1 CBX6 CD63 CERK CMPK2 CMTR1 DAB2IP DDX60 DDX60L DPYSL2 DTX3L EDIL3 EEF1B2 EEF1G EEF2 EIF2AK2 EIF3L EPSTI1 ERO1A EXT1 FAM111A FASN GNB4 GPX4 GSDMD GTPBP2 H1-0 HELZ2 HERC5 HERC6 HES4 HSH2D HSP90AB1 HTRA1 IFI16 IFI27 IFI30 IFI35 IFI44 IFI44L IFI6 IFIH1 IFIT1 IFIT3 IFIT5 IFITM3 IRF7 IRF9 ISG15 ISG20 LAP3 LGALS3BP LNPEP LY6E MAP2 MDK MOV10 MTCH1 MX1 MYD88 NAPA NDUFA2 NDUFAF8 NT5DC2 OAS1 OAS2 OAS3 OGFR PARP10 PARP12 PARP14 PARP9 PAX6 PFDN5 PHPT1 PIK3AP1 PLSCR1 PML PNPT1 PPM1K PRKD2 PSMB8 PSMB9 PSME1 PTPRN2 RANGRF RIGI RNF213 RSAD2 SAMD9 SAMHD1 SCARB2 SHFL SHISA5 SLC44A2 SLFN5 SP100 SP110 SPATS2L STAT1 STAT2 TAP1 TAP2 TDRD7 TMA7 TNFSF10 TRAP1 TRIM14 TRIM21 TRIM25 TRIM5 TRIM56 TXNIP UBA52 UBA7 UBE2L6 UNC93B1 UQCRB USP18 XAF1 ZCCHC2 ZNF75A

Column: mmc7.xlsx-Sheet1-Table_49_Proliferating_cells_MDA5627_-_24_h_control_vs_poly_I_C
Genes (15): ACTG1 BUB3 DTYMK FUS GRIPAP1 ISCU KRT18 PSIP1 RAD23A RTRAF SERF2 SERPINF2 SRP9 XBP1 ZWINT

Column: mmc7.xlsx-Sheet1-Table_50_Proliferating_cells_MDA5627_-_48_h_control_vs_poly_I_C
Genes (5): ARL6IP4 MAPK3 SERF2 SRSF1 STMN1

Column: mmc7.xlsx-Sheet1-Table_51_Proliferating_cells_MDA5627_-_24_h_control_vs_CVB3
Genes (5): COA3 FUS GOT2 MIF RTRAF

Column: mmc7.xlsx-Sheet1-Table_52_Proliferating_cells_MDA5627_-_48_h_control_vs_CVB3
Genes (6): ARL6IP4 EIF4A2 ENO2 GOLM2 REEP5 UBE2D3

Column: mmc8.xlsx-Sheet1-Table_1_List_of_MDA5946T_DEGs_found_in_the_various_intersections_of_Figure_3C_Venn_Diagram
Genes (154): ACTR1B ADA2 ADGRL1 AGAP1 AP3D1 ARHGEF12 ARL3 ARL6IP4 ARLN ARRDC3 ASS1 ATP5F1D BEX1 BHLHE40 BRI3BP BRWD3 BTBD2 C12orf57 CADPS CALR CBR1 CCNB1IP1 CCNG1 CCT6A CD99 CDC42BPB CDK18 CHID1 CHMP5 CHP1 CLCN5 CNIH1 COX7A2L CPEB2 CTNND2 CTSB CXorf38 DCAKD DCTN3 DLG4 DPP7 EIF2A EIF2S3 EIF3F EIF3H EMC10 ENSA ENTPD6 EPCAM EVA1B FBXO6 FBXW5 GBP3 GNAQ GNG4 GOLGA3 GPAA1 GPR180 GPX4 H2BC21 HCFC1R1 HDLBP HEXB HINT1 HSP90B1 HTATIP2 IDS INPP5A IRGQ ITGA3 KCMF1 KDM2A KIF1A LAMP2 LAPTM4A LEPROTL1 LGALS8 LRP3 LRRC41 MAP3K15 MGAT4B MLLT6 MMP24OS MTA1 MTCH1 MUC3A NCSTN NDUFA2 NR1D2 OAZ1 ORMDL3 PATL1 PCGF2 PCSK1N PDIA3 PDIA5 PEG10 PERP PGD PHKB PI4KB PITPNM2 PITRM1 POMGNT1 PPL PPP1R15B PPP2R3B PPP6R1 PPT1 PRDX4 PRKACA PSMA3 PSMB5 PTPRF RAB8A RABL6 RACK1 RAP2C RCAN2 REEP5 RFX3 RTL8C SAT1 SAT2 SDK1 SLC25A5 SLC4A8 SLC9D1 SMDT1 SOS2 SPCS1 ST6GAL1 STARD10 STUB1 STX12 SYT7 TBCC TBL1X TENT5A TICAM1 TIMP2 TMEM50A TRAFD1 TXNDC5 TXNL4A UBE4B UBL3 UNC13A UNC80 VLDLR VPS26B WSB2 XIAP ZNF687

Column: mmc8.xlsx-Sheet1-Unnamed_1
Genes (22): ATRNL1 AZI2 CCNL2 CNTN1 DDIT4 ELF1 GPC1 GRN ILRUN IP6K1 ITM2B LIPA LONRF2 MVB12B PMVK SCLT1 SLC7A5 SPEN STAT3 TIMM10 TMSB4X UBE2QL1

Column: mmc8.xlsx-Sheet1-Unnamed_2
Genes (22): ACO1 AGTRAP APOBEC3F BMF CASR CLCN7 CPE FSTL5 HES1 IFIT2 MT-CO1 MT-CO2 MT-CO3 MX2 NMI PLAAT4 SEC11C SLFN5 SP140L TMEM140 UBA7 XAF1

Column: mmc8.xlsx-Sheet1-Unnamed_3
Genes (272): ABAT ACACA ACP2 ACTB ACTG1 ADAR ADCY1 AGO2 AGRN AHCY AKT3 ANKFY1 ANXA6 APMAP APOL2 APOL6 ARB2A ARFGEF3 ASB1 ATP5MC2 ATP5ME ATP5MG ATP9A B2M BRD2 BRPF3 BST2 BTN3A2 C1QL1 C6orf62 CACNA2D1 CALD1 CAMK2N1 CAPN2 CASTOR2 CBX5 CCNI CD63 CD68 CD74 CDS2 CEACAM1 CERK CHMP3 CHPF CIRBP CLIP3 CLN3 CMPK2 CMTM4 CMTR1 CNP DAB2IP DCX DDB1 DDOST DDR1 DDX60 DDX60L DNAJA1 DNPEP DPH5 DPYSL2 DSTN DTX3L DYNLT1 ECE1 EDIL3 EEF1B2 EEF1G EEF2 EIF1 EIF2AK2 EIF3A EIF3L EIF4A2 EIF4B EIF4EBP2 EMC7 EPSTI1 ETV6 EXT1 FARP1 FASN FOXP1 GABARAP GABRB3 GDI1 GPR37 GRINA GSDMD GTPBP1 GTPBP2 GYG2 H1-0 H3-3A HADHA HELZ2 HERC5 HERC6 HIPK2 HNRNPUL1 HSD17B14 HSH2D HSP90AB1 HSPA8 HSPD1 HTRA1 HUWE1 IFI16 IFI27 IFI30 IFI35 IFI44 IFI44L IFI6 IFIH1 IFIT1 IFIT3 IFIT5 IFITM3 IGBP1 IRF9 ISG15 ISG20 ITM2C KIF5C LAP3 LGALS3BP LGMN LRCH2 LY6E MAGED1 MAP1B MAP2 MAP2K2 MAVS MAX MDK METRN MOV10 MT-ATP6 MT-CYB MT-ND3 MT-ND4 MT-ND5 MX1 MYD88 MYO1D N4BP1 NAPA NDUFA13 NDUFAF8 NECTIN2 NOP53 NPDC1 NRXN1 NSA2 NT5C3A NT5DC2 NUB1 NUDT3 OAS1 OAS2 OAS3 ODC1 OGFR OPTN ORAI2 OXA1L PAPSS2 PARP10 PARP12 PARP14 PARP9 PCBD1 PCGF5 PFDN5 PGLS PHF11 PHPT1 PIK3AP1 PLA1A PLSCR1 PML PNPT1 PNRC1 PPIB PPM1K PRDX2 PRKD2 PSMB10 PSMB8 PSMB9 PSME1 PTK2B PTPRN2 PTPRS QARS1 RAB13 RAB3B RAB4A RABGAP1L RABGGTB RBCK1 RIGI RNF11 RNF19B RNF213 RSAD2 RUNDC3A S100A6 SAMD9 SAMHD1 SCARB2 SEC11A SERPING1 SESTD1 SHFL SHISA5 SLC12A7 SLC25A28 SLC25A3 SLC25A6 SLC35F5 SLC7A2 SMG5 SMIM32 SND1 SNRPN SP100 SP110 SPATS2L STAT1 STAT2 STMN2 SYAP1 TAP1 TAP2 TAPBP TDRD7 TMBIM1 TMEM62 TMSB10 TNFSF10 TOMM20 TOMM7 TRAPPC9 TRIM14 TRIM21 TRIM25 TRIM5 TRIM56 TTC3 TXNIP UBA52 UBE2L6 UNC93B1 UQCRB USF2 USP18 USP25 USP34 UXT VAT1 VIM WDR13 XBP1 YWHAE ZC3HAV1 ZCCHC2 ZNFX1

Column: mmc8.xlsx-Sheet1-Unnamed_4
Genes (371): A1CF AACS ABCA3 ABL1 ACSL3 ACVR1C ADAMTS2 ADCY2 AIG1 ALG13 ALKBH5 AMPD2 ANAPC15 AP2A1 APEX1 ARGLU1 ARL2BP ARL4D ASIC4 ASPHD1 ATOSA ATOX1 ATP6V0E1 ATRAID ATXN2 ATXN7L3 ATXN7L3B BAG1 BAK1 BCAR1 BCOR BLCAP BLTP3A BLZF1 BTG1 C19orf53 C21orf58 C4orf33 CACNA1C CADM3 CALB2 CALM3 CAMLG CARS2 CCNY CCT3 CD164 CD24 CD47 CDCP1 CDK16 CDKN1C CEBPB CEBPG CFL2 CHGA CHMP2A CHRNA3 CLCN3 CLN8 CLTA COL4A5 COMMD7 COPG2 COX4I1 CPNE1 CPQ CRMP1 CSDE1 CSNK1A1 CSNK2A2 CSTF2T CTSA CTSL CTXN1 CUL3 CXCL16 DCAF10 DCDC1 DCP1A DCTN2 DGKQ DHCR24 DHDDS DHRS7 DIP2C DNASE2 DNMT3A EEF1A2 EIF3D EIF3E EIF3M EIF4H ELF4 EMC4 ENPP2 ENTPD4 EPN1 ERAP1 EVL FAAP20 FAM222A FKBP1B FLYWCH2 FMR1 FNBP4 FNIP2 FOCAD FURIN FXR1 FYCO1 GALNT11 GALNT13 GAS2L3 GATD1 GCC1 GMDS GMPR GNB1 GNG12 GNS GOSR1 GPBAR1 GPD1 GPR107 GUCY2C HBS1L HCN2 HDDC2 HEATR5B HERC2 HERPUD1 HEXA HEXIM1 HM13 HMGCL HNF4A HSPA1B HSPA5 HTATSF1 IDH1 IGF2R IGFBP5 IGSF1 IL10RB ILK IMPDH2 INO80D INSM1 INTS3 IRAK1 JUNB KATNAL1 KCNMA1 KIAA1191 KLHDC3 KLHL2 LAMP3 LETMD1 LIN7A LMO2 LRATD2 LRP10 LTA4H LTBP3 M6PR MACF1 MACO1 MAF MALSU1 MANSC1 MAP1LC3A MAP3K12 MAPKAP1 MARCHF8 MARCKS MARCKSL1 MCF2L MCRIP1 MDH2 MEGF8 MGAT4A MIA3 MLST8 MSRA MUC13 MYBBP1A MYDGF MYEF2 MYG1 MYL6B MYO16 MYO1C MYO5B NBEA NBN NCOR2 NDUFA10 NDUFA11 NDUFB5 NECAB3 NEFL NEU1 NEURL1 NHERF1 NMT1 NONO NR3C1 NSMF OAZ2 OLA1 OS9 P3H1 PABPC4 PAM PANK3 PARM1 PBX1 PBXIP1 PCBP2 PCDHA4 PCSK2 PCYOX1 PDIA6 PGRMC2 PHF1 PI4KA PIM2 PINK1 PKN1 PLXDC2 POLR1D PPDPF PPFIBP2 PPP1CC PPP1R9B PPP2R5B PPP3CB PRDX6 PRKCA PRKCSH PRKDC PRPF39 PSD3 PTDSS1 PTMS PTPN3 RAB11FIP1 RAB26 RALGPS1 RAP1GAP2 RBM3 RBMX RBP1 RCN1 RETREG3 REXO2 RFX5 RGL2 RGS2 RHOA RIMBP2 RIMS2 RIPK1 RLIM RNF114 RNF43 SCG3 SCGN SDC4 SDK2 SDR39U1 SEC22B SEC61A1 SEMA5A SEPHS2 SERBP1 SERF2 SERPINI1 SESN2 SEZ6L SF3B3 SGCD SH3BGRL SH3GL2 SHC2 SIL1 SIPA1L3 SLC2A11 SLC30A8 SLC30A9 SLC37A4 SLC39A10 SLC43A3 SMAD3 SMARCAD1 SMIM7 SMPD1 SOD2 SORL1 SPATC1L SRP9 SSU72 ST3GAL3 STK39 STRAP STX3 SWI5 SYT13 SYT16 SYTL1 TAOK1 TCEAL5 TIMM13 TM9SF4 TMED9 TMEM109 TMEM179B TMEM219 TMEM59 TMEM63C TMEM97 TMEM9B TMPRSS6 TNR TOMM6 TOMM70 TOP1MT TP53INP2 TPGS1 TRAF7 TRIP12 TRIQK TRIR TRO TSC2 TSHZ2 TUBA4A TUBB2B TUBB3 TUBGCP2 TUT4 TXLNA TXNL1 UBC UBE2V1 UBXN1 UBXN6 UCK1 UNC13B USH1C USP9X VAMP8 VPS39 VPS54 VPS72 VWA5B2 WBP4 WDFY1 WNK1 WSB1 WSCD2 WWC3 XAB2 XPNPEP1 XRN1 YBX1 YWHAQ ZBTB33 ZC3H4 ZMYND11

Column: mmc8.xlsx-Sheet1-Unnamed_5
Genes (88): ACHE ADIPOR1 ADPRS AHR AKAIN1 ALDH2 APLP1 APPL2 ARFGEF2 ASPH ATP5PF BCL7A BIK BRI3 C12orf75 CBX6 CELF1 CLPTM1L CLSTN2 CNIH2 CYB5R3 DOK6 DPP4 DSG2 ERRFI1 FOXA1 GLRA3 GLYATL1 HAGH HDGFL3 LEMD2 LRIF1 LRIG3 LURAP1L MAP6 MAPK8IP1 MITF MT-ND4L MUL1 MXRA7 MYH10 NEFM NEGR1 NFATC4 NFE2L1 NFE2L2 NNT NREP OCLN PAK6 PLIN3 PLXND1 PPIC PRADC1 PRDX5 PRKD1 PSMA4 PSMF1 PTPRN RELN RGS4 RTN3 SCP2 SEC14L1 SEC62 SLC25A39 SLC26A11 SLC29A4 SLC41A3 SMARCA2 SRPRA ST6GALNAC6 SUSD6 TMEM123 TMEM8B TMX1 TP53INP1 TRIM26 TSPAN7 TUSC3 UTP6 VEGFB WASHC4 YEATS2 ZBTB10 ZBTB20 ZMIZ2 ZNF264

Column: mmc8.xlsx-Sheet1-Unnamed_6
Genes (21): ABHD12 C1GALT1C1 CGN DAGLA DDIT3 DUSP10 FAM107B FRRS1L GLS GPC6 HIRA JUND MTURN NLRC5 PLPP3 PPP1CA RNF31 RTP4 TERF2IP TMA7 ZBTB4

Column: mmc8.xlsx-Sheet1-Table_2_List_of_MDA5627_DEGs_found_in_the_various_intersections_of_Figure_3C_Venn_Diagram
Genes (169): ABL1 ACP2 ADCY1 AGPAT1 APP ARCN1 ARLN ARRDC3 ASPHD1 ATXN2 ATXN7L3B AZI2 BRD2 BRPF3 C6orf62 CADM1 CADPS CALD1 CD164 CD59 CDH1 CHGB CHMP5 CLIP3 CLN8 CNDP2 CNIH2 CORO7 COX7C CRELD1 CSDE1 CTSA CTSB CTSD CTSL CXorf38 DCAF7 DCDC1 DDX24 DHCR24 DLG4 DZIP3 EIF6 EMC7 ENTPD6 EPCAM EPHX1 ERAP1 ERO1B ETV6 EXT1 FKBP10 FMR1 GDI2 GNS GPR107 GRIPAP1 HEXB HIPK2 HSF1 HSP90B1 HSPA5 HSPE1 IARS2 ILRUN IMMP1L IMMT IP6K1 KCMF1 KLHDC8B KRT8 LAMP2 LAPTM4A LEPROTL1 LINGO1 LMX1B LNPEP LRCH2 LRPAP1 LRRC41 MAGT1 MAPK3 MED29 MGAT4B MLLT6 MT-CO2 MT-ND5 MTCL2 MTSS2 MVB12B MYO18A NBEA NDEL1 NDUFS5 NEDD8 NEU1 NHSL3 NONO NUB1 NUCB1 ORAI2 OXCT1 PATL1 PBX2 PBXIP1 PDIA3 PDIA5 PDIA6 PFN1 PGLS PGRMC2 PI4KB PITPNM2 PLXNA1 PPIB PPP1R15B PPP2R5B PPT1 PSMA3 PYGO2 RAB8A RCN1 RETREG3 RIMS2 RING1 RIPK1 RNF19B RTRAF SCGN SERPINF2 SERPINI1 SHROOM3 SIL1 SLC25A5 SLC29A4 SLC30A1 SPINT2 SQSTM1 SRPRA SST ST6GAL1 STAT3 SUMO3 SYP TIMM17B TMBIM1 TMEM109 TMEM184B TMEM50A TMEM59 TOM1L1 TRIM26 TSR3 TXLNA UBC VAMP8 VPS39 WASHC4 WDFY1 WDR74 WIPF2 XAB2 XIAP YKT6 ZC3H15 ZFAND3 ZNF638 ZNF687 ZNF821

Column: mmc8.xlsx-Sheet1-Unnamed_10
Genes (38): ACTB ASB1 ATP5IF1 ATRN CHPF CLTA COA8 COX7A2 CTXN1 CUL3 EIF3D GNG10 HSPA8 HUWE1 IGBP1 ITM2C KIF5C LONRF2 MAP2K2 MGST3 PCGF3 PERP PLXND1 PRDX5 PRMT1 PSMB5 PTPRS RAB22A RNASEK RNH1 SELENOH SOS2 STRAP TTC3 VAT1 YWHAE YWHAQ ZSCAN18

Column: mmc8.xlsx-Sheet1-Unnamed_11
Genes (28): AGTRAP BIK DCTN4 DUSP1 ELL2 EYS FBXO6 GPC6 GPR37 GPX3 HINT1 IFITM3 IRF7 JUNB MTURN NRCAM PHF11 PHF3 PJA2 PRDX2 SEC11C SESTD1 SLFN5 TBC1D16 TMEM140 TMEM256 TOMM6 VEGFA

Column: mmc8.xlsx-Sheet1-Unnamed_12
Genes (288): ABAT ACTG1 ADAR ADCY2 AGO2 AGRN AHCY ANKFY1 ANXA6 APMAP APOL2 APOL6 ARB2A ARL3 ARMCX1 ASS1 ATP5F1E ATP5MC2 ATP5ME ATP5MG ATP6V1H ATP9A ATRNL1 B2M BLTP2 BST2 BTN3A2 C12orf57 C1QL1 C4orf33 CACNA2D1 CALM3 CALR CAMK2N1 CASTOR2 CBX5 CBX6 CCNB1IP1 CCNG1 CD63 CD68 CD74 CEACAM1 CEBPZOS CERK CHID1 CIRBP CLCN3 CLN3 CMPK2 CMTM4 CMTR1 CNP COMMD6 COX7A2L CPE CSNK2A2 CSTB DAB2IP DCX DDB1 DDR1 DDX60 DDX60L DNAJA1 DNPEP DPH5 DPYSL2 DSTN DTX3L ECE1 EDIL3 EEF1A2 EEF1B2 EEF1G EEF2 EIF1 EIF1B EIF2AK2 EIF3A EIF3F EIF3H EIF3L EIF4A2 EIF4B ENPP2 EPSTI1 FARP1 FASN FLYWCH2 GABARAP GABRB3 GNAQ GPX4 GRINA GRN GTPBP1 GTPBP2 GYG2 H1-0 H2BC21 H3-3A HADHA HELZ2 HERC5 HERC6 HEXA HNRNPUL1 HSD17B14 HSP90AB1 HSPD1 HTRA1 IDS IFI16 IFI27 IFI30 IFI35 IFI44 IFI44L IFI6 IFIH1 IFIT1 IFIT3 IFIT5 IREB2 IRF9 ISG15 ITGA3 ITM2B KIF12 LAP3 LGALS3BP LGMN LRP11 LY6E M6PR MAGED1 MAP1B MAP2 MAPK8IP2 MARCKSL1 MAX MDK METRN MIF MOV10 MT-ATP6 MT-CO3 MT-CYB MT-ND3 MT-ND4 MT-ND4L MTCH1 MTCH2 MTCL3 MX1 MYD88 MYDGF MYL6B NAPA NCSTN NDST1 NDUFA13 NDUFA2 NDUFAB1 NDUFAF8 NDUFC2 NECTIN2 NMT1 NOP53 NRXN1 NSA2 NT5C3A NT5DC2 OAS1 OAS3 OAZ1 ODC1 OGFR OPTN OS9 PAPSS2 PARK7 PARP10 PARP12 PARP14 PARP9 PCSK1N PFDN5 PHPT1 PLA1A PLSCR1 PML PNPT1 PNRC1 POLR1D POLR2L PPM1K PRAF2 PRKD2 PSMB8 PSME1 PTBP3 PTPRF PTPRN2 QARS1 RAB13 RAB3B RAB4A RABGAP1L RABGGTB RACK1 RBCK1 RCAN2 RFX3 RIGI RNF11 RNF213 RSAD2 RUNDC3A S100A6 SAMD9 SAMHD1 SAT2 SCARB2 SEC11A SH3YL1 SHFL SHISA5 SLC12A7 SLC25A1 SLC25A3 SLC25A6 SLC26A11 SLC7A2 SMG5 SMIM32 SND1 SNX1 SP100 SP110 SPATC1L SPATS2L SRP9 STAT1 STAT2 STMN2 TAP1 TAP2 TAPBP TBCC TDRD7 TENT5A TIMM10 TMA7 TMEM62 TMSB10 TNFSF10 TOMM20 TOMM7 TRAPPC9 TRIM14 TRIM21 TRIM25 TRIM5 TRIM56 TRIP12 TXNL4A UBA52 UBA7 UBE2L6 UBE4B UBL3 UFC1 UNC93B1 UQCRB USF2 USP18 USP25 VIM VWA5B2 WDR13 WSB2 XKR7 ZBTB4 ZC3HAV1 ZCCHC2 ZNFX1

Column: mmc8.xlsx-Sheet1-Unnamed_13
Genes (176): AACS ACVR1C ADGRL1 AKT3 ANXA4 APOB ARPC1B ARSI ATP5F1D ATP5PB ATP6V1F B3GAT1 BBLN BTBD2 C19orf53 CADM3 CALB2 CAMLG CAPN2 CARS2 CCNI CCNY CCT6A CDC42BPB CDHR2 CDS2 CEBPG CHGA CHMP2A CHMP3 CHMP4B CHP1 CNTN1 COX20 COX8A CREG1 DCAKD DHRS2 DIP2C DPP6 DPP7 EFNB1 EIF2A EIF3E EIF3M EIF4EBP2 ENO1 EPS8L3 EVA1B FFAR1 FOCAD FYCO1 GAP43 GCNT3 GNB2 GNG4 GPR68 GRIA3 GSE1 H2AJ HABP4 HCN2 HDDC2 HDLBP HPSE HYOU1 IDH1 IER2 IFT57 IGF1R IMPDH2 INSR IRAK1 IRGQ ISYNA1 KCNMA1 KDELR2 KLHL36 KRT7 LIPA LRATD2 LRPPRC LTA4H MACF1 MAFB MAP1LC3A MAP2K6 MAP6 MED8 MEGF8 MET MIA3 MICOS10 MTA1 MYEF2 MYG1 N4BP1 NECTIN1 NEURL1 NFKBIZ NHERF1 NME4 NPDC1 NR3C1 NSMF OXA1L PABPC4 PACSIN3 PAM PCBD1 PGD PHKA2 PHKB PITRM1 PLEKHF2 PLXNA2 POLR2B POMGNT1 PREPL PRKACA PRKDC PRPS1 PSD3 PSMB10 RAB3IL1 RALGPS1 RGS2 RNASE4 RUSF1 SAMM50 SDK1 SDK2 SEC61A1 SEMA4B SERBP1 SERPINB9 SETD5 SF3B3 SGCD SH3BGRL SKI SLC25A14 SLC25A4 SLC37A4 SLC38A3 SLC39A9 SLC9D1 SMAD5 SNX2 SRSF5 STARD5 STC2 STX10 STX17 SWI5 TCEAL8 TCN2 TFRC TMEM35B TMEM37 TNFRSF1A TRAF7 TRAPPC1 TUBB3 TXNDC5 UNC13A UNC13B UNC80 USP34 USP9X VLDLR WDR83OS WIPI2 WSCD2 ZBTB46 ZMYND11
